Paper: PMC6917569
Source: Rummagene, which extracts columns of genes from supplementary tables. Genes are given as human symbols even where the study used another organism, and not in the table's order.

Column: 10038_2019_681_MOESM3_ESM.xlsx-Sup_Table_1-Unnamed_1
Caption: [6]. This assay is designed to scan mutations and small insertions and deletions in 2**1**  Supplementary Table 1
Genes (221): ABL2, ACVR1B, AKT1, AKT2, AKT3, ALK, AMER1, APC, AR, ARAF, ARID1A, ARID1B, ASXL1, ATM, ATR, ATRX, AURKA, AURKB, AXIN1, BAP1, BCL2, BCOR, BCR, BLM, BRAF, BRCA1, BRCA2, BTK, CARD11, CASP8, CBL, CCND1, CCND2, CCND3, CCNE1, CDC73, CDH1, CDK4, CDK6, CDKN2A, CDKN2B, CEBPA, CHEK1, CHEK2, CREBBP, CRLF2, CSF1R, CTNNA1, CTNNB1, CYP1A2, CYP2C19, CYP2C9, CYP2D6, DAXX, DDR2, DNMT3A, DPYD, EGFR, EP300, ERBB2, ERBB3, ERBB4, ERCC1, ERCC2, ERCC3, ERG, ERRFI1, ESR1, ETV1, ETV4, ETV5, ETV6, EWSR1, EZH2, FANCA, FBXW7, FGFR1, FGFR2, FGFR3, FGFR4, FLT1, FLT3, FLT4, FOXL2, G6PD, GATA1, GATA2, GATA3, GLI1, GNA11, GNAQ, GNAS, GRIN2A, H3-3A, HNF1A, HRAS, IDH1, IDH2, IGF1R, IGF2R, IKZF1, IL7R, INSR, JAK1, JAK2, JAK3, KDM6A, KDR, KIT, KLF4, KMT2A, KRAS, MAML1, MAP2K1, MAP2K2, MAP2K4, MAP3K1, MAPK1, MDM2, MDM4, MED12, MEN1, MET, MITF, MLH1, MPL, MRE11, MSH2, MSH6, MTHFR, MTOR, MYC, MYCN, MYD88, NBN, NF1, NF2, NFE2L2, NOTCH1, NOTCH2, NOTCH3, NOTCH4, NPM1, NRAS, NTRK1, NTRK2, NTRK3, PALB2, PARP1, PAX5, PBRM1, PDGFRA, PDGFRB, PDK1, PGR, PHF6, PIK3CA, PIK3CG, PIK3R1, PIK3R2, PIK3R5, PMS1, PMS2, PPP2R1A, PRDM1, PTCH1, PTCH2, PTEN, PTPN11, RAD50, RAD51, RAF1, RARA, RB1, RET, RICTOR, RNF43, ROS1, RPTOR, RSPO2, RSPO3, RUNX1, SETD2, SF3B1, SMAD2, SMAD3, SMAD4, SMARCA4, SMARCB1, SMO, SOCS1, SRC, SRSF2, STAG2, STAT1, STAT3, STK11, SUFU, TERT, TET2, TGFBR2, TMPRSS2, TOP1, TOP2A, TP53, TP63, TP73, TPMT, TRAF7, TSC1, TSC2, TSHR, TYMS, U2AF1, UGT1A1, VHL, VKORC1, WRN, WT1, XPC, XRCC1

Column: 10038_2019_Article_681.nxml--Gene_name
Caption: Of the 194 patients who underwent the tumor-only NGS assay, OncoPrime™, 1**2**  Possible and confirmed secondary findings in 21 genes included in the ACMG recommendation both in tumor-only and tumor–normal NGS assaysTumor-only NGS assayPossible SFsTP53APCPTENRB1SMAD4BRCA2BRCA1STK11 (VUS included)MEN1MLH1MSH2PMS2TSC1TSC2RET, VHLMSH6, NF2, SMAD3, TGFRB2, WT1Total
Genes (14): APC, BRCA1, BRCA2, MEN1, MLH1, MSH2, PMS2, PTEN, RB1, SMAD4, STK11, TP53, TSC1, TSC2

Column: 10038_2019_681_MOESM4_ESM.xlsx-Sup_Table_2-Unnamed_1
Caption: utilized the National Cancer Center oncopanel v4, which analyzed 114 cancer-associated genes (Supplementary Table **2**)  Supplementary Table 2
Genes (103): ABL1, ACTN4, AKT1, AKT2, AKT3, ALK, APC, ARAF, ARID1A, ARID2, ATM, AXIN1, AXL, BAP1, BARD1, BRAF, BRCA1, BRCA2, CCND1, CDK4, CDKN2A, CHEK2, CREBBP, CRKL, CTNNB1, CUL3, DDR2, EGFR, ENO1, EP300, ERBB3, ERBB4, EZH2, FBXW7, FGFR1, FGFR2, FGFR3, FGFR4, FLT3, GNA11, GNAQ, GNAS, HRAS, IDH1, IDH2, IGF1R, IGF2, IL7R, JAK1, JAK2, JAK3, KEAP1, KIT, KRAS, MAP2K4, MAP3K1, MAP3K4, MDM2, MDM4, MET, MLH1, MSH2, MTOR, MYC, MYCN, NF1, NOTCH1, NOTCH2, NOTCH3, NRAS, NRG1, NT5C2, NTRK1, NTRK2, NTRK3, PALB2, PBRM1, PDGFRA, PDGFRB, PIK3CA, PIK3R1, PIK3R2, POLD1, POLE, PRKCI, PTCH1, PTEN, RAC1, RAC2, RAD51C, RB1, RET, RHOA, ROS1, SETBP1, SETD2, SMAD4, SMARCB1, SMO, STAT3, TP53, TSC1, VHL
